Paper: PMC6567664
Gene lists read by software from the paper's tables and supplementary files (Rummagene). Names were converted to human gene symbols, whatever the organism studied; row order is not kept.

Column: 13287_2019_1282_MOESM1_ESM.docx-0-Gene
Caption: previously described [35]. Sequences of the gene-specific primers used are listed in Additional file **1**  Table S1. Primer sequences. (DOCX 19 kb)
Genes (9): CCL2, UCN3, SFTPA1, GAPDH, AQP5, ELN, ICAM1, IL6, MMP9
